Paper: PMC9205703
Gene lists read by software from the paper's tables and supplementary files (Rummagene). Names were converted to human gene symbols, whatever the organism studied; row order is not kept.

Column: CIN2022-7102500.nxml--Gene_name
Caption: molecular docking diagrams and corresponding binding energy values are shown in Figure 7 and **Table 2**  Binding energy values of the affinity of lenvatinib with the six selected core gene-encoded proteinsALBCCND1ESR1ARCCNA2AURKA
Genes (45): HSD11B1, CCNA2, TEK, ESR1, ALB, MAP2K1, CFB, ARRB1, ADORA3, CCND1, CA2, CFTR, KCNN2, PTGS2, FGFR1, BCHE, ABCG2, PNP, CYP3A4, ADRA1A, PDGFRA, SHBG, EPHA2, TTR, AURKB, CHEK1, AZGP1, EPHX2, TYMS, PANK1, NEK2, AR, ABCC9, F9, NR3C2, ANG, GABRB3, SULT2A1, KCNMA1, AURKA, KIF11, ABCB11, RORA, DHODH, KCNJ8

Column: CIN2022-7102500.nxml--Targets
Genes (6): AURKA, CCND1, ESR1, CCNA2, AR, ALB
